Paper: PMC8821623
Source: Rummagene, which extracts columns of genes from supplementary tables. Genes are given as human symbols even where the study used another organism, and not in the table's order.

Column: 41598_2022_5737_MOESM2_ESM.xlsx-SuppTab1_manuallyCuratedListOfG-Supplementary_Table_1_Manually_curated_list_of_genes_involved_in_miscarriages_coordinates_refer_to_GRC-hg38
Caption: prioritize 439 unique variants in 399 genes that code for 980 transcripts (Supplementary Table **2**)  Supplementary Tables
Genes (562): STIL, SMAD4, ACTA2, PDE8B, MTRR, SNED1, IL17F, PRKDC, F2, GSTO1, CYBB, PTX3, BAX, PAEP, APOE, FLT1, CDH11, MDM2, IFNGR1, HOXC10, IL16, CD7, ADRB3, RPS6KA3, ERICH2, WNT7A, HDC, FZD6, FGFR3, SERPINA6, SHBG, TPH1, NCOA1, MAP2, PDE2A, HESX1, SNRPN, COL9A2, ICAM1, GSTA1, TNR, HSD3B1, MBL2, HOXA13, CAMK1, WNT5A, HABP2, GBE1, TGFBI, BMP8A, RMDN2, THRB, TEK, DLC1, YES1, TFRC, BUB3, ALPP, HOXC6, SDHB, GOLPH3, NEU1, CC2D2A, KDR, NAV2, CR1, DICER1, SLC19A1, IL24, ECEL1, COL6A1, WNT4, B9D2, CX3CR1, CD226, MBD4, TP53, THPO, NAT2, SRC, CASP10, HMX3, FGFR2, CASP8, PTGIS, CEP128, PNPT1, ITGA2, CSF1R, SLC13A1, FBLN1, TGFBR1, TNFSF10, CEACAM5, AGTR1, MUC1, CYP1B1, IHH, CEP55, VCAM1, KIF7, HRG, TEX12, C4BPB, CHRNA1, BCL2, CD68, ACE, ATG9B, FLRT3, SELL, FST, IL4R, CBS, LPAR3, KCNH2, TNF, MAD2L1, IL1RN, MICA, PLCD4, LTA, CD82, CSF1, SYN2, ADRA2B, RAD9B, KIF14, ADA, ULBP1, SERPINB10, KLK10, ERBB4, RYK, PLAU, COL1A2, ZC3H13, IL6R, IL12A, SBNO2, C1orf167, CALCA, TFPI, ARNT, SAT2, OGG1, IFI35, IL21, GPHN, IL6ST, AR, STAT3, EPAS1, TMEM91, GCLC, FOXP3, BCL9L, TNFSF15, CEACAM1, TRAF1, FN1, PRLR, COL5A1, IL33, HLA-DQA1, FZD4, FASLG, PTGS2, IL1R2, PROKR2, GRP, DYNC2H1, IFNW1, MMP19, THBD, EMP1, UTRN, ANTXR2, NOS3, STAT5B, PROS1, MIF, BTF3, F13A1, TIMP1, PRL, TIMELESS, GRIK2, CD84, TCTN3, FAS, ECM2, KLF9, CD14, NR2F2, MYH7B, SMARCC2, IL1A, IRF1, FHIT, FREM3, DNMT3L, LAMA4, FRAS1, CSF3, NLRP2, PTGS1, NBN, HRH2, ZEB1, ADIPOQ, PLG, UBN1, COL5A2, GPX3, TCN2, NLRP7, CD320, SMAD2, NCR2, LCMT1, CASP6, COL13A1, KIR2DL1, CLDN4, COL1A1, PROC, MPL, ZNF628, HLA-DPB1, NHLRC2, TNFSF13, MMP9, IL10, POLR1C, CFI, IL5RA, ACP1, GRIN3A, CCDC22, SERPINB2, DNM2, EGFR, MMP1, HLA-G, ACKR4, NDP, APOB, RGS2, HOXA11, ITGB6, HMOX1, GLS, RYR1, SERPINE1, LIF, MMP2, LAMA5, IL17A, DHFR, HOXC9, PROCR, PAPPA, C4BPA, BTC, HAVCR2, LHCGR, ACHE, STON1-GTF2A1L, OBSL1, EREG, NCR3, NLRP5, CDH1, KIR2DL4, OSBPL5, ADAMTS1, AMN, IL1R1, IL1B, SYN1, ASPH, GRK6, TSHR, CHIA, IL6, RBP4, C3, ALPG, NOP14, EOMES, SOX4, SIK1, AKT1, BMP7, MUSK, KLRC3, WNT6, MGAT2, TYROBP, TNC, ITGA5, RHOB, IGF2, F2R, CCR5, PPARG, PROZ, AURKB, CEP295NL, C5AR1, IGFBP6, PGM1, FGB, INS-IGF2, SPAG5, GSTT1, CXCL8, ACE2, FETUB, ITPRID2, KIR2DL2, PER1, FASTKD3, PCYT1A, MGP, CD163, HOXA10, CGB1, NCR1, BNC2, FGF7, IFNA1, IFNA10, DLL4, IL4, GRK2, HLA-A, IDO1, POMC, ACVR1, HTR1A, CPB2, MCL1, TYMS, GSTO2, UBE2N, IFI6, TIMP4, CYP19A1, HLA-DQB1, CYP1A2, JAK2, CYP2D6, PADI6, KLRC1, TIMP2, IL2, SELP, TIMP3, TLR3, FOXA2, ESR2, SERPINB4, COL6A3, IL11RA, AQP9, KIF26A, FKBP4, IGFBP3, MMP12, MAPRE3, CD55, MMP10, CDKN2B, ECM1, AHR, F5, KHDC3L, INHA, GNLY, FGA, HLA-DRB5, RAMP1, TNFRSF1A, COL2A1, IL11, IFI44, ESR1, PLAUR, LEFTY2, IL15, KLRC4-KLRK1, TRO, NF1, AGT, IL25, SERPINB3, FOXD1, CRISP3, PCCB, ALOX15, LEPR, SYN3, KLRC4, DYNC2I1, MACF1, TYMP, IL5, S1PR3, MYOM1, PLA2G4A, GLE1, TP73, CYP17A1, MAD1L1, CGB5, HRH1, RERE, ADCYAP1, WRN, SLC31A1, BUB1, MSH4, CYP24A1, IGF2R, NFE2L2, PTHLH, INHBA, BMP2, RAN, IL10RA, NCOA2, STAG3, IL9, MRTFB, ITGB3, CXCL10, HLA-E, MUC4, MMP26, ANGPT2, RETN, PES1, SERPINA10, CGB8, IGF1, HLA-DRB1, IL33R, AREG, CTLA4, CYP1A1, LGALS14, GDF15, CASP3, COL4A6, CTNNA3, COMT, IL20RA, SLCO2A1, IDO2, IGFBP1, PGR, NR3C1, GP6, SERPINC1, SST, CD44, PGF, IL17RB, CD69, HLA-C, IFT54, SULF1, PARG, CSRNP3, IL13, CD46, SPP1, CEP250, CEACAM6, IL18, DROSHA, GPX4, BOK, NDUFA13, FSHR, PDZD2, SDF2L1, IL12B, FGF9, IFNG, FGG, F12, LGALS3, MYBPC1, CKAP5, SOD2, CASP12, SYCP3, ANXA5, MTMR14, NLRP10, CD8A, GTF2A1L, BUB1B, GSTM1, BMP4, TNFSF8, GSTP1, IL2RA, CD164, GPC1, STAT5A, AMHR2, PCDHA3, MSX1, SCN10A, ADH1B, FLVCR2, ABCB1, PTEN, TGFB1, MMP15, MTHFD1, CASP9, PROKR1, KIR2DL3, CDKN1C, OFD1, ITGB4, IDUA, SPACA6, MMP7, F7, APLF, MTR, KIFBP, HSD17B1, PTPN11, GHR, MCAM, KIR2DS1, MTHFR, PROK1, BIN1, RAG2, XPO5, SLC2A1, LIFR, IFT122, VEGFA, TLE6, SDC2, FMR1, NCAM1, PTGFR, MMP11, LEP, BSG, PZP, ALDH2

Column: 41598_2022_5737_MOESM2_ESM.xlsx-SuppTab1_manuallyCuratedListOfG-Unnamed_1
Caption: prioritize 439 unique variants in 399 genes that code for 980 transcripts (Supplementary Table **2**)  Supplementary Tables
Genes (558): VHL, BNC2, CYBB, GPHN, SNRPN, IGFBP1, SRC, RBP4, IL1R1, EGFR, GRIK2, NAV2, EPAS1, PTGS1, CEP250, IFNG, IL10, CD163, IL2, CD226, DROSHA, ANXA5, IL1B, KLRC4, PLCD4, MYH7B, FGF9, HOXC9, COL13A1, PLAUR, LIFR, IL18, GOLPH3, SYCP3, NCR2, TNFSF13, PTPN11, CEP128, BMP8A, FKBP4, TPH1, GBE1, ITGB3, GTF2A1L, AURKB, NLRP10, EMP1, SPACA6, RPS6KA3, TCN2, IL6, CGB1, HRH1, FASLG, IL4, KIR2DL3, STIL, HABP2, MTR, CKAP5, BCL9L, FLT1, NCAM1, SNED1, GSTO1, APOB, POLR1C, C1orf167, CDH11, HLA-A, PTX3, STAT5A, AMHR2, PGF, CD8A, LHCGR, DLC1, TCTN3, KLRC3, BTC, AKT1, COL2A1, ACE2, CX3CR1, C5AR1, NFE2L2, PROK1, PCYT1A, HLA-E, CD69, FETUB, NCR1, RYK, EREG, MYBPC1, MUC4, BUB3, HAVCR2, DICER1, NBN, BOK, LEP, HLA-DQB1, ITGB6, AHR, SYN3, KLRC4-KLRK1, FOXD1, GPC1, CXCL10, AQP9, IL5, IL6ST, UBN1, INHA, TIMP3, ARNT, MMP15, CD55, ITGB4, NCR3, ANGPT2, RGS2, IFNA1, SERPINB3, HOXA10, C3, CD82, IDO2, AGTR1, ALDH2, IRF1, MUC1, TP53, NLRP2, PCDHA3, CEACAM6, LGALS3, PROS1, PTGFR, GP6, TFPI, IGF2, IFNW1, CASP9, SMAD2, BSG, ESR2, APOE, F5, FGFR3, TEK, FOXA2, CSRNP3, GSTP1, MUSK, TRO, FGG, KCNH2, FASTKD3, CFI, TYROBP, SLC31A1, TLE6, PDE2A, PROZ, IL17F, ANTXR2, PROKR2, GCLC, IL20RA, LGALS14, ICAM1, MMP10, BAX, ASPH, ACKR4, PLA2G4A, MAD1L1, COL6A1, CEP295NL, PGR, IFT122, FHIT, ALPP, MGAT2, VIL1, CSF3, CD44, HSD3B1, HLA-C, VGF, IL13, IL12B, CD84, AR, FZD4, GPX4, NEU1, CSF1, CASP8, KLRC1, HMX3, KHDC3L, KIR2DL1, THBD, CBS, RAD9B, NCOA2, IL1A, MMP2, MAD2L1, ALPG, BMP4, TNF, FLVCR2, FN1, KLF9, S1PR3, OGG1, IL12A, UTRN, MAPRE3, NAT2, TEX12, TSHR, SULF1, HRH2, ERBB4, OBSL1, RAG2, CCDC22, FST, ALOX15, NR2F2, SERPINC1, IL11RA, RYR1, TIMP1, FBLN1, MBD4, RAN, SMARCC2, COL6A3, CDKN1C, F12, B9D2, FRAS1, SIK1, CASP12, IL21, F2, PPARG, SPAG5, IL9, STAT3, NCOA1, CDH1, MMP1, NDP, IL1R2, PAEP, ECM1, INS-IGF2, SPP1, IGF2R, CSF1R, FGB, ACTA2, EOMES, AGT, MMP9, IL17A, SST, TNR, CD7, APLF, IL10RA, MMP26, AREG, CASP3, VIM, ADCYAP1, FAS, CD14, MSX1, FREM3, MMP11, CDKN2B, IDO1, CTNNA3, TNFSF15, SOD2, HOXA13, MTHFR, C4BPA, LPAR3, THPO, PER1, SBNO2, ABCB1, SLC13A1, ACP1, HLA-DPB1, PADI6, COL1A1, GSTT1, GLE1, PTGS2, SCN10A, MIF, IGFBP6, NHLRC2, PTGIS, PARG, ECM2, CEACAM5, STAT5B, SERPINB10, LEFTY2, MPL, KIR2DL4, PROKR1, CGB5, IL4R, SLC19A1, JAK2, COL1A2, F2R, DNMT3L, TNFRSF1A, NDUFA13, UBE2N, PAPPA, CALCA, IL25, ATG9B, CYP19A1, FSHR, COL5A2, LEPR, FOXP3, VCAM1, SDC2, GRP, SAT2, COL9A2, CD320, ADH1B, NF1, INHBA, SOX4, GRK6, HOXC6, ADAMTS1, RMDN2, SERPINA10, ACHE, GSTA1, CYP1B1, ULBP1, TRAF1, LIF, CYP1A1, DHFR, SDHB, CHIA, OSBPL5, MGP, F13A1, NR3C1, GSTM1, LAMA4, MTRR, ESR1, IFI44, TNFSF10, MAP2, CGB8, PZP, SHBG, GSTO2, HLA-DQA1, IFNGR1, SLCO2A1, TIMELESS, MCL1, MTHFD1, IL33, MICA, MYOM1, CLDN4, CYP1A2, PRKDC, RERE, STAG3, KIFBP, IFI35, SELL, PROCR, TYMS, TFRC, NLRP7, BIN1, SELP, IL1RN, IL5RA, TNFSF8, CC2D2A, IFI6, TGFBR1, CYP2D6, KDR, HLA-G, KIF7, EZR, FZD6, IL11, CCR5, IL6R, PGM1, HDC, MMP19, TYMP, PTHLH, IL33R, TMEM91, CTLA4, THRB, TP73, RAMP1, GRK2, SERPINE1, NOS3, HLA-DRB1, SYN2, CHRNA1, ADRB3, CYP17A1, BUB1B, PRLR, HOXC10, KIR2DL2, AMN, PCCB, GNLY, GRIN3A, HESX1, CPB2, VEGFC, CD46, CR1, GHR, CD164, ADA, BTF3, IL15, SYN1, TNC, TGFB1, GDF15, HRG, TIMP2, MRTFB, IL17RB, ADRA2B, MCAM, PROC, CRISP3, SLC2A1, ACE, HTR1A, SERPINB4, CYP24A1, PLG, IHH, GLS, BMP7, COL4A6, PES1, COMT, FLRT3, PDZD2, PLAU, FGFR2, MTMR14, ERICH2, KIR2DS1, RHOB, FGA, OFD1, CEACAM1, PTEN, GPX3, HLA-DRB5, CD68, MSH4, COL5A1, VEGFB, HSD17B1, IDUA, KIF14, CEP55, SDF2L1, BMP2, IL24, ACVR1, MDM2, BUB1, PRL, DLL4, FGF7, CASP6, ECEL1, IGFBP3, KIF26A, DNM2, NOP14, MMP12, NLRP5, LAMA5, IGF1, ITGA2, SMAD4, ADIPOQ, CXCL8, LCMT1, HOXA11, IL16, F7, SERPINB2, SERPINA6, TLR3, PDE8B, IFT54, LTA, CASP10, C4BPB, HMOX1, PNPT1, POMC, KLK10, TGFBI, RETN, CAMK1, MBL2, STON1-GTF2A1L, TIMP4, DYNC2H1, MACF1, VEGFA, BCL2, VIP, MMP7, ITGA5, IL2RA, IFNA10, FMR1

Column: 41598_2022_5737_MOESM2_ESM.xlsx-SuppTab1_manuallyCuratedListOfG-Unnamed_2
Caption: prioritize 439 unique variants in 399 genes that code for 980 transcripts (Supplementary Table **2**)  Supplementary Tables
Genes (538): VCAM1, CBS, ICAM1, SERPINC1, CEACAM1, IL5RA, KIFBP, MAD2L1, CYP1A1, PDE8B, APLF, PPARG, LAMA4, SRC, CHRNA1, ZNF628, ECM2, TIMP4, IL1R2, ACHE, SST, BMP8A, EOMES, GRP, CD44, KLF9, TGFBI, CASP6, GDF15, IL2RA, RGS2, IFNA1, FLT1, INS-IGF2, FAS, COL5A2, PTPN11, IFT122, SYN2, CC2D2A, EPAS1, ULBP1, IL13, SELL, FGA, EGFR, IL12B, SMAD4, MGAT2, PRLR, AKT1, MTHFD1, POLR1C, STAT5A, PZP, TEX12, SERPINE1, LIFR, CD7, RPS6KA3, APOB, SHBG, CEACAM6, UTRN, PROS1, BSG, ANTXR2, HSD3B1, SDC2, TMEM91, CASP8, RMDN2, PLG, FLVCR2, AMHR2, KDR, COL1A1, SDF2L1, PES1, SYCP3, IL4R, IDO2, LGALS14, GRIK2, PDZD2, TYROBP, NDUFA13, FGFR3, CRISP3, HSD17B1, F2, COMT, VEGFA, TGFB1, KIF14, TNFSF15, IL6R, IDO1, IGFBP3, SELP, SMARCC2, NR2F2, GSTO1, GSTM1, PCDHA3, MPL, AGTR1, RAG2, CAMK1, TPH1, IL1B, HLA-G, HLA-DRB1, TIMELESS, RHOB, TNFRSF1A, PRL, PTHLH, NCR2, ANGPT2, CYBB, WNT6, CSRNP3, ESR2, TCN2, CEP128, FHIT, CD55, CD164, RYR1, GSTP1, ESR1, COL5A1, IL1A, CSF1R, IL9, PGM1, BUB1B, MIF, RAD9B, COL13A1, ALPG, NLRP7, BMP2, CD8A, MAPRE3, CYP19A1, BCL9L, ERICH2, GPX3, TRAF1, COL4A6, DROSHA, AMN, SNRPN, HLA-C, STAT3, PTGIS, CLDN4, C5AR1, ITGA5, CD226, DLL4, SLC19A1, GBE1, AGT, NLRP10, CFI, OBSL1, ARNT, SLCO2A1, MUC1, PLAUR, FSHR, IDUA, SYN3, PAPPA, ZEB1, TNR, PTEN, SERPINB3, SLC31A1, IL6ST, CSF3, IL24, IL11, IGF1, GPX4, CYP17A1, TNFSF10, IL33R, SERPINB4, ITGB3, CX3CR1, XPO5, FZD6, CXCL10, TEK, FGF9, CASP10, FREM3, PTGS2, COL6A3, MAP2, IL6, CD82, GSTA1, GLE1, CD69, CYP24A1, DNM2, KIF26A, NAT2, CGB1, CASP3, FST, MSH4, CGB8, TYMS, OFD1, SERPINB2, STON1-GTF2A1L, PROZ, MBD4, TFRC, INHA, IGF2, PLCD4, C1orf167, FKBP4, MDM2, GCLC, NFE2L2, NR3C1, PGF, LEP, CHIA, RAN, MRTFB, HLA-DQA1, NLRP5, ITGA2, FGFR2, IL33, SPAG5, SYN1, TNFSF13, SLC13A1, WNT7A, TNF, HRH1, FGF7, MMP12, IL10RA, NCAM1, ALOX15, IFI44, PTGFR, IFNGR1, FMR1, MMP10, FOXP3, CD46, CEP295NL, IHH, SERPINB10, ANXA5, THBD, ZC3H13, FETUB, CEP250, HMX3, F13A1, ECEL1, IFT54, IFI6, FASLG, LPAR3, WNT5A, GOLPH3, CEP55, SULF1, MMP15, CPB2, AHR, IL12A, IL4, PROKR2, CDKN2B, KCNH2, MCL1, ASPH, SOX4, KLK10, HOXA13, BMP7, APOE, BTF3, C4BPA, ADIPOQ, PCCB, CD320, TIMP3, IGFBP1, ABCB1, BOK, CTNNA3, IRF1, IL17F, KLRC1, PTGS1, FN1, HDC, FGG, CCDC22, LIF, CDH1, PAEP, ERBB4, SCN10A, KIF7, NF1, IGF2R, LEFTY2, CDH11, LAMA5, DLC1, MSX1, COL1A2, ADRB3, TIMP1, MUSK, BUB3, ECM1, PROKR1, COL2A1, FZD4, CSF1, LEPR, MMP19, TYMP, IL1RN, SMAD2, POMC, NHLRC2, HTR1A, TP53, GTF2A1L, MTR, BAX, C3, IFNG, AQP9, SLC2A1, MMP7, MMP1, FASTKD3, ACTA2, ATG9B, UBE2N, PROK1, HAVCR2, GSTO2, PCYT1A, GPHN, IL11RA, MYBPC1, ITGB6, LGALS3, ACVR1, ADAMTS1, STIL, BCL2, CGB5, INHBA, CYP1A2, ACP1, CKAP5, NOP14, HRH2, HRG, CD163, TNFSF8, PLAU, KLRC3, HABP2, DHFR, TNC, TFPI, LTA, TGFBR1, IL25, C4BPB, HOXC9, HLA-A, FOXA2, S1PR3, PNPT1, F12, IFI35, ALDH2, WRN, NDP, CD84, MMP9, GRK6, BNC2, MYH7B, BUB1, CASP9, MMP26, PRKDC, RETN, CD68, WNT4, IL15, JAK2, COL9A2, TLR3, FRAS1, LCMT1, IL2, SNED1, IL1R1, IL5, TLE6, SPP1, CEACAM5, CCR5, KHDC3L, SPACA6, GPC1, MCAM, DYNC2I1, ACE, HOXA10, FGB, DYNC2H1, ADA, F5, STAT5B, AR, HMOX1, MTHFR, GRK2, HESX1, CALCA, GNLY, RYK, IL20RA, TP73, CD14, IL21, ALPP, IL17RB, IGFBP6, HOXA11, ADH1B, TCTN3, FBLN1, TIMP2, PROCR, ACKR4, HOXC10, MBL2, GHR, MACF1, FLRT3, RBP4, IL18, KLRC4, PDE2A, F2R, THRB, AURKB, IL10, DNMT3L, NBN, IL17A, ADRA2B, BMP4, COL6A1, HOXC6, CYP1B1, CR1, IFNA10, THPO, UBN1, HLA-DRB5, GLS, EMP1, IL16, LHCGR, F7, PARG, NOS3, PGR, MGP, ADCYAP1, NCOA1, PROC, TSHR, TRO, OGG1, NCR3, SIK1, RERE, PADI6, SAT2, STAG3, HLA-E, SDHB, PLA2G4A, NAV2, IFNW1, BTC, OSBPL5, NCOA2, MTRR, RAMP1, FOXD1, MYOM1, EREG, AREG, MMP2, CXCL8, PTX3, DICER1, BIN1, CTLA4, MAD1L1, PER1, ACE2, YES1, B9D2, ITGB4, GRIN3A, MTMR14

Column: 41598_2022_5737_MOESM2_ESM.xlsx-SuppTab2_main_results-Supplementary_Table_2_Main_results_list_of_prioritized_variants
Caption: prioritize 439 unique variants in 399 genes that code for 980 transcripts (Supplementary Table **2**)  Supplementary Tables
Genes (397): SOX13, SLC35B1, MAN1A2, WDR24, SOS1, RTL9, SENP2, ASCL2, SNRPA1, SLC35A2, RFWD3, RYR2, DCLK1, PEX5, ALG9, WDR75, RSPRY1, EPC2, BNIP1, IDH3A, ACSL4, SUZ12, MED17, ABCF2, COL4A5, PLOD1, SNX13, SLC4A4, DBR1, EIF3I, CCDC22, GNL2, MBD3, GDA, DDX19A, EAF1, CASP9, COPG1, COQ5, ARHGAP21, LRR1, ECE1, MUS81, GEMIN5, RRS1, PRR14L, RCE1, FANCE, HSPD1, E4F1, METTL17, PSMG3, MAP3K12, POLR3H, NFYC, ALX1, RBM19, NOM1, VIRMA, CINP, CHTOP, ALDOA, COP1, SOS2, CTNNA2, ZNHIT6, RCC1L, DCTN5, CCDC6, NELL2, CWC22, BRIP1, PAX8, MARCHF6, DDHD1, ARHGEF2, NDUFB7, PLEC, AFDN, SEC16A, PPARGC1B, STRA6, PREP, JADE2, HAUS3, TTF1, IGF2R, UFC1, RBM25, GTPBP4, ALG12, PKN2, RPL18, PRPF18, RASA1, MED24, MGAT2, MYBL1, PCID2, RORB, NADK2, EOMES, EML1, SLC25A19, EGLN1, RBBP8, NCAPD3, KDM7A, URB2, SDF2L1, ANKHD1, FUT7, ST7, TUBGCP4, MED19, SRRM1, ELP5, DLST, STAG2, ARHGAP31, XRN2, LRRTM1, DIP2B, PLAA, ZEB1, CDC42BPA, MLLT3, USP37, USF2, PHF12, SELENOI, BRINP1, GBF1, MED30, LCP2, SIK2, ESCO1, INTS4, TRIM33, NFAT5, MOGS, CRY2, ORC4, CLSTN3, OXA1L, ADAM22, SGK1, SP1, EP300, TSLIG3B, MARK4, NELFA, BIN1, IKZF2, SAMHD1, CLASP1, MRPL18, UMPS, CELSR1, PIM3, DDN, MRPS10, SLC33A1, TMEM183A, SLC35C1, SCN1A, SLC13A4, BARD1, ZNF750, UBR3, ALAS1, TBX2, FAM193B, TTI2, SEMA4C, DCP2, WBP11, PI4K2A, BORA, ELMO1, BUB1, CFAP298, TRAPPC11, CSTB, CPT1A, PSAP, ZFYVE9, NVL, CENPH, DOLK, FLVCR2, ZNF638, RAB11FIP2, MRPS34, DEPDC5, PPP1R12A, ADAMTS2, MEGF10, RNF4, NR5A2, RAB21, SCUBE1, FOXE3, AHCY, RANBP2, MAP2K4, DYRK2, CFAP47, HCN1, CMPK1, BTF3, GPX4, MTERF3, DYNC1LI1, SRGAP1, PPAT, IKZF3, KIF22, ATP6V1F, MEPCE, OPA1, ATXN2L, FBLN1, ABCA2, PEX3, RAN, DBN1, PHC1, LIAS, PPCS, HSPH1, CLK3, NOL4, USP25, COPS4, INPP5A, SULF2, COX19, PRDM10, MMP14, PEX12, TSG101, LYL1, TUT7, KANSL3, PNISR, SENP6, SRF, TNS1, FRMPD3, MBD2, BBS4, RTN4RL2, RAD1, HOXD9, FLAD1, SPI1, PAFAH1B1, CACNA1I, NFIB, SLAIN1, CRNKL1, NTRK3, IPO11, XPNPEP3, GRM3, RHOT1, UBR5, PGM3, ATAD2B, ASTN1, YIPF5, CUL2, OPN1LW, SCFD1, IL3, DNLZ, ZC3H12A, LRP2, SMURF2, MRPL21, RNMT, SEL1L, XPOT, SNRPC, RAPGEF6, ZNF335, ATP6V1B2, HSF1, RELA, OBSL1, TBC1D22A, HERPUD2, DLG1, MRPS5, THOC5, LRP12, BHLHE40, UTP25, PIK3CD, FOXA1, APEX1, SDHB, FBXO30, IL25, LSG1, TOMM40, UBE3C, POGK, MRPL53, YY1, EPHB1, ATF7IP, GNB1L, SLIT2, AMBRA1, FITM2, ATG4B, RACGAP1, ASPM, ITGB8, HSPA14, SIPA1L2, SACM1L, MRPS28, INTS5, GJB5, SYDE1, ENDOG, DGKA, RFC2, PHF21A, PHF21B, HES3, CSNK1G1, HERC4, TFPI, PI4KB, PAK3, IP6K2, FTH1, HK2, ATP13A3, RXYLT1, HTRA2, ECEL1, MAP2, HEATR3, TMEM131L, LNPEP, PSME3IP1, ACVR1, PTPMT1, GID4, COL5A1, ARHGAP1, PEX26, TLE4, COQ2, PCCB, LRP1B, EIF5B, TRIM46, FMNL2, HHIP, NIFK, AURKB, INTS13, SURF6, NCAPH2, GDF3, CDC6, VPS16, POLR1E, CEBPZ, NYAP2, PLEKHA6, PPP1R7, COL4A1, PPP1CA, L1CAM, MTMR3, MRTFB, ROR2, EXOC7, PPP6R1, PCDH11X, TULP4, SPEG, SORT1, TGFB2, GGA1, HECW2, PCYT2, DDX20, TAF6L, PLXNA3

Column: 41598_2022_5737_MOESM2_ESM.xlsx-SuppTab2_main_results-Unnamed_3
Caption: prioritize 439 unique variants in 399 genes that code for 980 transcripts (Supplementary Table **2**)  Supplementary Tables
Genes (398): OPA1, XPNPEP3, NFAT5, CEBPZ, COL4A1, ZFYVE9, USP37, ATXN2L, ECEL1, L1CAM, UTP25, SOS1, HOXD9, TAF6L, RANBP2, VIRMA, CASP9, PCID2, MBD2, TULP4, SOX13, FANCE, UBE3C, PEX5, MRPS10, ORC4, PNISR, THOC5, PCDH11X, ENDOG, TMEM131L, LRR1, TOMM40, MLLT3, SRGAP1, UMPS, RELA, MARK4, HERC4, COX19, SLC35A2, ECE1, ST7, EPHB1, TRAPPC11, INPP5A, SAMHD1, RCE1, CTNNA2, STAG2, DGKA, AMBRA1, GTPBP4, RFC2, BBS4, TNS1, HEATR3, SLC13A4, CSNK1G1, METTL17, ZC3H12A, PIM3, DLST, PKN2, USP25, ESCO1, ADAMTS2, TGFB2, HHIP, RTN4RL2, TRIM46, IP6K2, USF2, CCDC22, BARD1, MED24, BRIP1, PLEC, MRPS5, GJB5, FAM193B, DDX19A, NOM1, CPT1A, SNX13, BHLHE40, PPP1R12A, PPCS, HSPD1, ALDOA, PHF12, ATAD2B, MEPCE, MMP14, MGAT2, COPG1, POLR1E, XPOT, SORT1, SLC35B1, ASTN1, EP300, TBC1D22A, EIF3I, MRTFB, LCP2, RFWD3, SRRM1, YY1, COL4A5, POLR3H, LIAS, NIFK, HSPH1, COQ2, SUZ12, WDR24, COL5A1, ATG4B, TMEM183A, VPS16, RAB21, MRPL53, GEMIN5, WBP11, SLC25A19, SLC35C1, ZEB1, DBN1, YIPF5, INTS5, HCN1, LSG1, BORA, PRR14L, PGM3, SLIT2, SCUBE1, SLC33A1, DOLK, FOXE3, RORB, ALAS1, SNRPC, GNB1L, PI4K2A, ROR2, NELL2, URB2, HERPUD2, PPAT, RXYLT1, SCN1A, TBX2, SENP2, TUT7, TSG101, ACVR1, KIF22, EIF5B, PAX8, MED19, LYL1, ANKHD1, COQ5, NYAP2, RAD1, CMPK1, NDUFB7, APEX1, AHCY, GID4, CRNKL1, EGLN1, SEMA4C, PPP1CA, DBR1, FTH1, INTS13, HES3, GGA1, ATF7IP, TLE4, MED30, MRPS34, RYR2, DCP2, SMURF2, MAP2K4, MYBL1, MAN1A2, CLASP1, PSAP, IGF2R, UBR3, SYDE1, MTERF3, HAUS3, FBLN1, EML1, COPS4, DDN, BIN1, OPN1LW, ARHGEF2, SOS2, ZNHIT6, DEPDC5, RSPRY1, CSTB, GBF1, CLK3, PSMG3, ACSL4, DDX20, HECW2, GPX4, MAP2, EAF1, HK2, ASCL2, PHC1, MED17, PLAA, NELFA, TRIM33, DYRK2, E4F1, RBM25, PCYT2, CENPH, HSF1, DNLZ, COP1, CCDC6, FITM2, ABCF2-H2BK1, BTF3, DYNC1LI1, MEGF10, LNPEP, PLOD1, NTRK3, LRP12, HSPA14, FRMPD3, AURKB, DDHD1, TTF1, HTRA2, SLC4A4, FLVCR2, MOGS, PI4KB, ADAM22, RBBP8, PEX3, CLSTN3, AGO4, FLAD1, OXA1L, PRDM10, PTPMT1, RCC1L, SGK1, DIP2B, IL25, ASPM, NVL, ZNF638, NFIB, CUL2, RAB11FIP2, SNRPA1, PRPF18, SLAIN1, TUBGCP4, PHF21B, PPP6R1, RACGAP1, ARHGAP31, MAP3K12, UFC1, PEX12, CRY2, PSME3IP1, SCFD1, ELMO1, FUT7, EPC2, XRN2, ARHGAP21, FOXA1, SACM1L, IDH3A, ALG9, ARHGAP1, PCCB, CHTOP, GDF3, BNIP1, ALG12, OBSL1, STRA6, CDC6, ITGB8, RNMT, BRINP1, SRF, LRP2, SURF6, IKZF3, MBD3, NCAPD3, RRS1, RPL18, INTS4, CELSR1, RASA1, ELP5, JADE2, TSLIG3B, FBXO30, SPEG, PPP1R7, NR5A2, IKZF2, ZNF750, GDA, ATP13A3, ALX1, MRPL18, RNF4, PAK3, GNL2, GRM3, TTI2, SELENOI, SULF2, UBR5, SEL1L, MRPL21, NADK2, RAN, PLXNA3, PHF21A, CWC22, IPO11, RBM19, SEC16A, SDF2L1, EXOC7, PAFAH1B1, MUS81, DCTN5, RAPGEF6, ATP6V1F, PLEKHA6, BUB1, ABCA2, SDHB, MARCHF6, LRP1B, PPARGC1B, SIPA1L2, LRRTM1, EOMES, CFAP298, POGK, ZNF335, IL3, AFDN, NOL4, CFAP47, DLG1, CACNA1I, SPI1, CDC42BPA, PREP, RHOT1, FMNL2, SENP6, WDR75, SIK2, MTMR3, KANSL3, RTL9, MRPS28, PIK3CD, TFPI, NCAPH2, NFYC, SP1, ATP6V1B2, KDM7A, DCLK1, PEX26, CINP
